Paper: PMC3141088
Source: Rummagene, which extracts columns of genes from supplementary tables. Genes are given as human symbols even where the study used another organism, and not in the table's order.

Column: v1.xml-Table_1-Gene
Genes (23): APOE CAPN3 LPL NAT2 APOB APOA5 CILP2 PINX1 ANGPTL3 MAP3K1 JMJD1C FRMD5 TYW1B KLHL8 CYP26A1 TRIB1 MLXIPL GCKR CTF1 PLA2G6 LRP1 MSL2 COBLL1
